Paper: PMC9314428
Source: Rummagene, which extracts columns of genes from supplementary tables. Genes are given as human symbols even where the study used another organism, and not in the table's order.

Column: 41598_2022_Article_16444.nxml--W2
Caption: terms given in Table 2, to obtain a group decision matrix given in Table **8**  Evaluation of alternatives by the group of expertsMMPRGGMG
Genes (5): BLOC1S3, C4A, HP, MGAM, OCA2
